Source: Rummagene, which extracts columns of genes from supplementary tables. Genes are given as human symbols even where the study used another organism, and not in the table's order.

Genes (16): ANK2, ATP2A1, CAPZB, CLCN1, FHOD1, LDB3, MBNL1, MBNL2, MEF2A, MEF2C, NRAP, PDLIM3, RYR1, TNNT2, TNNT3, TTN
Column: v1.xml-Table_4-Gene

Genes (31): ANK2, APP, ATP2A1, CAPN3, CAPZB, CLCN1, DMD, DTNA, FHOD1, GFPT2, GNAS, GRIN1, INSR, LDB3, MAPT, MBNL1, MBNL2, MEF2A, MEF2C, MTDH, MTMR1, NFIX, NRAP, PDLIM3, PPP2R5C, RYR1, SMYD1, SPAG9, TNNT2, TNNT3, TTN
Column: v1.xml-Table_5-Unnamed_0

Genes (10): ATP9B, BTRC, CD46, IFNLR1, MASP1, SGCD, SMN1, SSBP3, STAU1, TPD52L2
Column: v1.xml-Table_6-Gene

Paper: PMC3943873
